Source: Rummagene, which extracts columns of genes from supplementary tables. Genes are given as human symbols even where the study used another organism, and not in the table's order.

Genes (9): ATP5PF, F10, F11, F2, F3, F5, F7, F8, F9
Column: main.nxml--Feature_vector
Caption: The attributes of all the selected feature vectors are shown in **Table 3**  Lengths of the selected feature vectors and the calculated accuraciesF1F2F3F4F5F6F7F8F9F10F11

Paper: PMC9804964
